Paper: PMC11109287
Source: Rummagene, which extracts columns of genes from supplementary tables. Genes are given as human symbols even where the study used another organism, and not in the table's order.

Column: mmc1.csv--Unnamed_0
Genes (383): COX6C, NTS, CCDC85B, EID1, TNFRSF12A, HYAL2, TMEM141, C3, COX6A1, RGS5, HLA-DQB1, NNMT, GC, CST7, TPM1, CD53, TPI1, CRIP2, SPINK1, ATP5PF, VIM, ADIRF, SEPTIN4, PGF, FGB, HP, CD69, NDRG1, CD3D, MGP, MS4A6A, CAVIN2, SOX4, DOK2, HLA-DQA1, CYB5R3, COL4A2, CAV1, GPR65, ROMO1, GAPDH, AHSG, KRT18, IL32, RAMP3, CD34, CD151, GPX3, VTN, LCP1, ANGPTL8, VCX2, FYB1, EMCN, MYH11, COL6A2, MRPL27, S100A16, CD9, ECSCR, VWF, IFITM2, REL, FCER1G, COL4A1, LYZ, TIMM13, BIRC3, BNIP3, CD83, EVL, TPM2, TMEM204, TCEAL9, CSRP2, IL1B, ADAMTS1, CYB5A, FGA, NUPR1, GPR183, CYTIP, COL6A1, NHERF2, TCIM, ARHGAP29, CYBA, FRZB, RNASET2, MYL9, JUN, NCOR2, GNG11, COL18A1, TCF4, CALCRL, ITGB2, ID3, C1R, HCST, PLPP3, C1QC, LST1, EGFL7, MIF, COL1A1, PODXL, LGALS3BP, FILIP1, FXYD1, PDE4B, TM4SF1, SSR4, FOSB, SRP14, CD74, TTR, PTPRB, AMBP, HLA-DPB1, RGS2, SELENOW, PLS3, SPARCL1, COL3A1, CCL4, MTUS1, AIF1, COX6B1, DEPP1, FN1, TCEAL4, CRYAB, MARCKSL1, CTNNB1, TSC22D1, LHFPL6, CXCR4, BSG, PTMS, AQP1, COLEC11, TINAGL1, GSN, ID1, ANAPC11, TACC1, CD2, PPP1R14A, IFNG, CAVIN1, PLAC9, EVI2B, TPPP3, RGS1, SOCS3, CCN1, RAC2, TNFAIP3, RAMP2, IER2, CLEC14A, ALB, THY1, CAVIN3, JCHAIN, PTPRC, SELENOP, FKBP1A, ESAM, PKIG, MFGE8, APOLD1, PRAP1, APOC3, HBA2, AKAP12, DDIT3, ISYNA1, HLA-DPA1, IFITM3, FGL1, IFI27, FILIP1L, RARRES2, MYL6, BST2, COX4I2, TFPI, LAPTM5, TF, ZNF331, ORM1, PLK2, GZMA, UQCRQ, JAG1, NR2F2, NOTCH3, EPAS1, CSTB, CD59, DNASE1L3, ZFP36, MGLL, BGN, PLAAT4, TYROBP, C1QB, GNLY, MZB1, NDUFB9, HSPG2, NDRG2, IGFBP4, SRGN, LMNA, JUNB, HLA-DRB1, CLEC2D, IL2RG, PFDN2, AGT, DSTN, STK17B, PLVAP, SERTAD1, ATP5ME, EDNRB, CRISPLD2, SERPING1, COL1A2, TAGLN, RBP7, PPIC, STOM, PDGFRB, ATF3, KRT8, PLAUR, HSPB1, HILPDA, APOC1, TGFBR2, NOTCH4, TIMP3, C1QA, ATP5MC1, APP, PTGR1, CD3G, ACTA2, EGR1, MGST1, SERPINH1, POLR2L, PTP4A3, EMP2, LTB, ASPN, S100A4, DEFB1, EZR, PLPP1, SOD3, STC1, COX7A1, GJA4, APOA2, HCFC1R1, COX7A2, COXFA4L2, INSR, DCN, CD52, FOS, P4HB, CD37, CORO1A, MAP1B, SAT2, DUSP2, ORM2, MGST2, ENG, ZBTB16, COTL1, HES1, MDK, CREM, PECAM1, PEBP1, IGFBP3, CLU, CPE, SERPINF1, APOH, ANXA2, KLRB1, CD48, CCL3, FXYD6, IGFBP7, SELENOM, RHOC, EPHX1, ITGB1, MYLK, CCL5, CTSS, GDF15, PDLIM1, CTSD, HIGD1B, ADAMTS9, CD79A, ASGR1, SPARC, COX5B, CNN3, NKG7, RDX, A2M, LDB2, APCS, CHCHD10, GPSM3, TM4SF4, CAV2, DDT, CD63, MGST3, UQCR11, EMP1, SAMSN1, OAZ2, HLA-DRB5, SERPINA1, CRP, CCL20, IL7R, IGFBP5, BEX3, SH3BGRL3, EFNA1, RHOB, GPC3, CD44, APOE, SPRY1, SERPINE1, SDC2, CYSTM1, SERINC2, CD3E, RBP4, FABP4, CD7, BCAM, HLA-DMA, CLDN5, RGS10, LCK, LSP1, CKB, LAPTM4A, CFH, ADAMTS4, ALOX5AP, TIMP1, FGG, CYC1, CD36, LEPROT, NFIB, FLT1, CALD1, HLA-DRA, CCND1, ELOB, SPTBN1, SLIRP, RAB13

Column: mmc3.csv--Unnamed_0
Genes (248): NTS, RPL24, RPS2, VTN, PTPRC, MGST1, FGL1, ATF5, ARHGDIB, SRSF7, NKG7, CRIP1, RPL30, HBB, APOA2, CLU, IGFBP5, LDHB, CD48, TTR, RPL13A, RAMP2, APOE, IFITM2, GC, RPL14, ITM2B, RPS13, C1QA, BTG1, CSTB, SERINC2, FOS, FKBP1A, ANXA1, DNAJB4, FGB, PPP1R15A, NUPR1, ORM2, B2M, EEF1A1, MGP, RPL27A, IL7R, RBP7, PRAP1, HSPB1, RPS10, CRP, C1QC, HSPA6, CLEC2D, FGA, CCDC85B, C3, CXCR4, RPL26, RPL13, PABPC1, PLPP3, JCHAIN, MDK, SSR4, FOSB, RPL7, TMEM176B, FXYD5, APOH, DNAJA4, EPAS1, HSPA1A, CTSD, RBP4, SERPINH1, ACTG1, TPT1, DERL3, RPL5, HLA-C, GZMA, RPL27, RPS11, DEFB1, RPL23, RPS20, HILPDA, RPL23A, SRGN, CLEC14A, JUNB, HMGB1, RPS29, DNAJB1, RPL37, RPS8, TOMM7, HLA-B, CCL20, ENG, CCL3, IL32, S100A4, CD3E, SERPINA1, RPS27A, FUS, TMSB4X, RPS24, IGLL1, DDT, DNAJA1, CRYAB, NAP1L1, RPL35A, RAC2, MYL9, FLT1, RAMP3, GIMAP7, HMGB2, IL2RG, BAG3, MYL12A, C1QB, LMNA, PTMA, RPL9, GDF15, RPS6, RPL36A, CREM, GNG11, HLA-E, HSP90AB1, REL, S100A10, RPS25, SOCS3, ID1, LCK, RPL31, DDX5, SPINK1, ID3, GMFG, HSPA8, ALB, HSPG2, VCX2, AHSG, RPS27, RPS3A, CRIP2, A2M, RPLP2, IGFBP7, DNASE1L3, EMP1, RPL11, TMSB10, RPL32, ITM2A, EGR1, HCST, TM4SF1, BNIP3, RPS4Y1, APOC1, NBEAL1, RPL18A, SLC2A3, HSPH1, PLVAP, P4HB, CHCHD10, SH3BGRL3, RPS3, ORM1, HNRNPA2B1, RPS23, SPP1, TF, NOP53, GSN, CD69, CD2, APOC3, RPL34, ACTB, BTF3, ID2, CLDN5, CCL5, RPL39, CORO1A, MZB1, RPL28, RGCC, HNRNPA1, RPL10A, CD3D, KLRB1, SPARCL1, MYL12B, CD79A, VIM, KRT8, RPSA, ADIRF, AMBP, APCS, TSC22D1, RPS9, RPL22, SPRY1, LTB, GPC3, TMEM176A, TCF4, SPARC, XBP1, SELENOP, APOA1, ASGR1, PRDX4, HLA-A, CALM1, HBA1, RARRES2, HBA2, NHERF2, FTL, S100A6, BRI3, NCOR2, ANGPTL8, EVL, KRT18, PLAAT4, RPL21, ZFP36, APOC2, CD52, RPS15A, FGG, PLPP1, HSPA1B

Column: mmc4.csv--x
Genes (133): REL, IGFBP5, HCST, KRT8, GZMA, SH3BGRL3, SPINK1, VTN, FGA, NTS, LCK, PLPP3, KRT18, CD3D, MGST1, SELENOP, EGR1, HILPDA, CCL20, CORO1A, GC, A2M, MYL9, EMP1, ALB, KLRB1, NUPR1, FKBP1A, ID1, CLU, GSN, SSR4, DDT, IL2RG, CSTB, APCS, HSPB1, CD48, APOE, MGP, RARRES2, AMBP, CD52, HBA2, IL7R, CREM, ZFP36, VCX2, IFITM2, EVL, BNIP3, SOCS3, SERPINA1, MZB1, ANGPTL8, SPARC, ASGR1, NCOR2, GPC3, RAMP2, APOH, ID3, FGL1, ORM1, SPARCL1, CXCR4, TSC22D1, FLT1, CRIP2, FOS, LTB, NKG7, EPAS1, CD69, CCL5, C1QB, PTPRC, C3, IL32, CD79A, TCF4, PLPP1, GNG11, FGB, NHERF2, RBP7, CLEC14A, VIM, HSPG2, APOC3, FGG, IGFBP7, PLVAP, CRYAB, RAC2, AHSG, GDF15, C1QC, CRP, SRGN, CD2, CD3E, ENG, PRAP1, RAMP3, P4HB, CLDN5, CTSD, ORM2, LMNA, JCHAIN, C1QA, DEFB1, CLEC2D, MDK, APOC1, DNASE1L3, TTR, JUNB, S100A4, APOA2, CCDC85B, CHCHD10, RBP4, SERPINH1, TM4SF1, SERINC2, TF, CCL3, PLAAT4, SPRY1, FOSB, ADIRF
